Paper: PMC8184003
Source: Rummagene, which extracts columns of genes from supplementary tables. Genes are given as human symbols even where the study used another organism, and not in the table's order.

Column: pgen.1009587.s013.xlsx-mRNA_lncRNA_exp_Fig_2B-Target
Caption: n = 3. Numerical values for B, C, F, and H are available in **S1 Data**  In separate sheets, the excel spreadsheet contains the numerical values for Figs 2B, 2C, 2F, 2H, 3A, 3C, 3F, 4C, 4F, 5A, 5B, S1A, S1B, S2B, S5A, S6A and S6B.(XLSX)  Click here for additional data file
Genes (10): SOX2 RPL39L ABHD12B SCGB3A2 IL34 NANOG NCR1 KLKB1 HHLA1 POU5F1

Column: pgen.1009587.s013.xlsx-Neighbors_exp_Fig_2F-Target
Genes (5): SELENOK WNT5A ACTR8 CHDH ERC2

Column: pgen.1009587.s013.xlsx-Naive_marker_Fig_3C-Target; pgen.1009587.s013.xlsx-Naive_marker_Fig_3F-Target
Genes (5): KLF17 ZIC2 POU5F1 KLF4 NANOG

Column: pgen.1009587.s013.xlsx-EB_marker_Fig_4C-Target
Genes (5): MAP2 MSX1 DCN POU5F1 NANOG

Column: pgen.1009587.s013.xlsx-NPC_marker_Fig_4F-Target
Genes (5): PAX6 NANOG SOX1 NES POU5F1

Column: pgen.1009587.s013.xlsx-Exp_in_tissues_Fig_S1A-Target; pgen.1009587.s013.xlsx-Exp_in_cell_lines_Fig_S1B-Target
Genes (8): HHLA1 KLKB1 ABHD12B SCGB3A2 IL34 C4orf51 NCR1 RPL39L

Column: pgen.1009587.s013.xlsx-shHERVH_microarray_Fig_S6B-GeneSymbol
Genes (19): SOX2 ZIC1 LMO2 SOX17 TBXT AFP NANOG NCAM1 SOX1 CD34 POU5F1 PAX6 GATA6 FOXA2 HAND1 CDX2 EOMES PECAM1 RUNX1

Column: pgen.1009587.s012.xlsx-Sheet1-S6_Table_TaqMan_Assays_used_in_this_study
Caption: the control. Information about the primers and TaqMan Assays are shown in S5 and **S6**  TaqMan Assays used in this study.(XLSX)  Click here for additional data file
Genes (26): IL17RB SCGB3A2 KLF4 CACNA1D RPL39L GAPDH WNT5A LRTM1 ZIC2 ERC2 IL34 PAX6 ACTR8 SOX2 HHLA1 NES NANOG SOX1 NCR1 ABHD12B KLF17 KLKB1 SELENOK CACNA2D3 CHDH POU5F1
